Gene lists read by software from the paper's tables and supplementary files (Rummagene). Names were converted to human gene symbols, whatever the organism studied; row order is not kept.

Genes (6): TRAF3 IL10 IL6 GAPDH IL2 ANXA1
Column: main.nxml--Gene
Caption: s, annealing and extension at 63°C for 15 s. Primer details are shown in **Table 2**  Sequences of primer pairs used for amplification of target and reference genes.1ANXA12ReverseTRAF3IL-2IL-6IL-10GAPDHβ-Actin

Paper: PMC8762468
